Paper: PMC5713328
Gene lists read by software from the paper's tables and supplementary files (Rummagene). Names were converted to human gene symbols, whatever the organism studied; row order is not kept.

Column: ijms-18-02359.nxml--Gene
Caption: TG2, ACAN, COL2A1, SOX9, GLUT1, HK2, PKM2, LDHA and 18s rRNA are shown in **Table 1**  Nucleotide sequences of primer pairs for real-time PCRTG2AntisenseACANCOL2A1SOX9GLUT1HK2PKM2LDHA18S rRNA
Genes (7): ACAN COL2A1 HK2 LDHA PKM SLC2A1 SOX9
